Paper: PMC11397041
Source: Rummagene, which extracts columns of genes from supplementary tables. Genes are given as human symbols even where the study used another organism, and not in the table's order.

Column: nutrients-16-02814.nxml-Table_2-Gene
Genes (5): BDNF, IL10, IL6, NTRK2, TLR4

Column: nutrients-16-02814.nxml-Table_3-Gene
Genes (8): BDNF, CNR1, CRHR1, DRD1, IL10, IL6, OPRM1, TLR4
